Paper: PMC11798957
Source: Rummagene, which extracts columns of genes from supplementary tables. Genes are given as human symbols even where the study used another organism, and not in the table's order.

Column: Table1.xlsx-Sheet1-Supplementary_Table_S1_A_list_of_LASSO_regression_coefficients_for_ten_hub_genes
Genes (10): DLST, SLC25A5, GLS2, PLSCR3, ACSF2, MPV17L, NDUFS3, MFF, PMAIP1, CYCS
